Paper: PMC9903132
Gene lists read by software from the paper's tables and supplementary files (Rummagene). Names were converted to human gene symbols, whatever the organism studied; row order is not kept.

Column: fimmu-13-1064007.nxml--Unnamed_1; fimmu-13-1064007.nxml--Cytokine
Caption: with the T-cell axis and mononuclear macrophages, dendritic cells, and other immune cells ( **Table 2**)  Summary of the CSF/serum levels of the cytokines/chemokines in NMDAR-E vs. control subjectsBAFFSerumCSFCXCL10IL-17IL-2IL-10IL-1β
Genes (5): CXCL10 IL10 IL17A IL2 TNFSF13B
